Gene lists read by software from the paper's tables and supplementary files (Rummagene). Names were converted to human gene symbols, whatever the organism studied; row order is not kept.

Genes (17): PER1, ACTBL2, SCNN1A, MT2A, NNMT, ABCC9, MT1E, PTEN, CEACAM1, C5AR2, FKBP5, MAOA, SNAI2, EDN2, TEX29, FGB, RGS2
Column: 6202123.f1.docx-1-Gene__ID
Caption: Figure S1: RNA-sequencing analysis of control and MSC-CM-treated GES-1 cells. Figure S2: proteomic analysis of the Model and MSC group. Figure S3: immunofluorescence of ErK1/2 and p-ErK1/2 in GES-1 treated with DPBS or MSC-CM (20%) at 0 or 30 min. Table S1: the primers were used in qPCR. Table S2: the list of top 20 significantly upregulated genes (fold change > two fold) in MSC-CM treated GES-1. Table S3: the list of top 20 significantly downregulated genes (fold change > two fold) in MSC-CM treated GES-1. Table S4: the all of 31 significantly upregulated proteins (fold change > two fold) in the MSC group. Table S5: the all of 12 significantly downregulated proteins (fold change > two fold) in the MSC group  Click here for additional data file

Genes (16): MT2A, CEACAM1, NNMT, ABCC9, FKBP5, FGB, PTEN, TEX29, EDN2, RGS2, ACTBL2, MT1E, SCNN1A, C5AR2, MAOA, SNAI2
Column: 6202123.f1.docx-1-Gene_name

Genes (15): GDF15, TNFSF15, UST, CREB3L3, OLR1, CPED1, NUPR1, SLC6A12, CXCL8, PTGS2, TRIM54, P2RX1, IL6, INHBE, DENND11
Column: 6202123.f1.docx-2-Gene__ID; 6202123.f1.docx-2-Gene_name

Paper: PMC10781525
